Paper: PMC11882776 (part 7 of 14)
Source: Rummagene, which extracts columns of genes from supplementary tables. Genes are given as human symbols even where the study used another organism, and not in the table's order.

Column: 41598_2025_89760_MOESM4_ESM.xlsx-TNFRSF9_Treg-gene
Genes (1939): FAAH2 C6orf132 LRRC8C FBXL3 EGLN3 GPD2 PTPRK IRAK1 CD48 CD6 SNX8 SOX4 NOP58 KIAA0040 EED EML2 LRRFIP2 RPRD1A SIL1 TNFAIP2 KCTD3 TCOF1 EEIG1 CHD4 RHBDD2 FMNL3 BASP1 WHRN TCP11L2 N4BP1 CDCP1 HERC5 LGALS3BP UBXN11 WARS1 IDH1 SCARB2 TESPA1 ICAM3 KRT15 FAM184A CHMP7 TP63 ARHGAP15 TNFSF12 PACS1 AFDN CLEC7A BCL11B LPXN IRF4 ADM SRC TRIO IL13RA1 PPM1F RHOB MAP3K1 STIM2 AKIRIN2 MAP2K3 CHURC1 CST3 TSPYL1 MALT1 PATJ TAB2 MAP3K4 GBP5 AKAP13 IRS2 PFAS MSRA CEP135 PLXND1 KAT6B S100A14 MAN2A2 NCOR2 RSBN1L NEDD9 TBC1D9 CD79B RNF166 GPC1 UBR5 ADRB2 PSAP SH3YL1 APBB1IP MYCBP2 HSPA6 BMAL1 DDR1 SGSM2 CFLAR MYO19 HIPK2 FYB1 FAT2 SYNE2 TPD52L2 FGD2 IRF1 SPATS2L RIPOR1 AGAP2 RAB21 PRKCH MARCHF3 MLF2 H1-4 DERL1 APOL1 KLHL22 MAP3K5 S1PR4 IFITM3 KLF5 CD3G SLC1A5 ZBTB17 DVL3 SEC11C ARID5A HCLS1 CSNK1E SAMD9 POLR3GL ORAI1 PCBP1 ABRACL SENP7 MYOF FEM1C CD151 LIMD1 EIF3J SMAD5 BTN3A1 NSMCE3 PPP1R12A ATXN1 KRT17 PPP2R5A ZNRF1 PGD SP140 F11R GUK1 FOXO3 JMJD1C PIK3AP1 ZNF544 ACACA CMTM6 IL16 CD70 HOMER3 FBL SEMA4B RFLNB FAM53B FLI1 RGL2 HDAC7 SUPT5H TSPAN5 NINJ1 UBASH3A SUSD3 NRP2 SLC25A38 NME1 TMSB4X SPPL2B FCMR FYCO1 SLA2 LSP1 CUX1 TAGAP PPP1R18 TTC7A CCDC167 IMPA2 RAB7A COMTD1 SPINT1 CORO1C ORMDL3 ATAD3B SMURF2 GUSB TNFSF13 FOXO1 CDKN1A ATP2A3 CD2 IDS PRRC2C STAT3 PACSIN2 PFDN5 SPPL2A LY6E ITGAV FANCI ZNF282 RELB HSPB1 GOLGA8B IPPK NHSL3 ADORA2A CD24 ARHGDIB ISOC1 CDC42SE2 NABP1 TCERG1 IL6R NDFIP1 CENPW ELL SNX29 UBAC1 LCP2 MYO1D CLN6 PDE7A DIAPH1 TCF19 CYB5R1 SARDH APPL1 ZC2HC1A CCND2 FAM162A MTUS1 EPC2 FANCA RAP1GAP2 TMEM109 FXYD5 GSN LMO4 PIEZO1 LIX1L RHOF EPN1 SLC25A37 ZNF385A TSPAN3 FYN PYHIN1 TNK2 CKAP4 SLC15A3 TRAK2 EIF3H IL32 CIMAP1B PIM3 ERCC1 PLA2G4B RANBP9 DGKE TBC1D4 ACOT9 DVL2 NETO2 PLAGL2 ITGB5 N4BP2L2 TULP4 TBC1D10C SLC25A39 CKS1B BAIAP2L1 KDM2B SNRPB2 ZZEF1 CAB39 SLC12A4 COL7A1 FAT1 DOCK10 SARAF SNRNP200 NCAPG2 MAX P4HB NLRC5 KRT19 SPATA13 STAM APOBR SOCS1 PAK2 EBP POLR2H STAT5B MAPK1IP1L ACAP3 TIMM44 MAP3K13 PTPN22 JPT2 CD7 ERRFI1 ENTPD1 MYO5A GSTK1 SHB RHOQ CSNK1G3 SLA GPR155 SGSH GATA3 RRBP1 UBALD2 SLC43A2 PIN1 GFOD1 SERPINB13 CTSL GNL2 MCM2 MACROH2A1 PDHA1 NRBP1 SPN MTSS1 ATP2B4 JAG1 PIK3R2 PHF19 MS4A6A GLUL NUP98 SH2D1A CCM2 WDR82 CHD7 ZAP70 PAG1 SOD1 SIGIRR GNL3 RHCG RINL RIPOR2 AGFG2 DDX24 TNFRSF1B MTERF4 NT5C2 PDLIM7 AGAP3 DHCR24 NDUFB8 ATF3 BAIAP2 CERS6 ACTN1 MVB12B CORO1A TNFRSF1A PRPS1 DDX60L RBPJ LMNB2 LINS1 CMIP PLXDC2 YOD1 GRK6 HACL2 TNFRSF21 GBP4 MGST2 NSUN6 CD63 TANC2 PPP6C PISD PNP ITPKB SPOCK2 SELL ITM2A OXR1 ASAH1 DAZAP2 DOCK11 VPS13B ATP8B2 PRDM2 MBD3 MFSD1 RGS1 THADA ARPIN FCER1G OGDH BLVRB FKBP5 ALS2CL MINK1 PLEKHO1 DSE PSD4 CLEC2B BACH1 CELF2 PRF1 AHDC1 KDM6B CMTM3 VAT1 RGCC SGPP1 CYTH1 CDKN1B TDRD3 BICRAL FCGRT PPP6R1 PSTPIP1 ESYT1 SEMA4A CBX7 ARID5B LZTS2 ARHGAP30 CTSC AFTPH PLAU AKNA CLDND1 NEMP2 AK1 IFI27 RAP2B CDKN2A HSPG2 SELENON NT5DC2 CCDC88C MYO1E MKI67 KMT2A ANAPC16 MAPRE2 NUCB2 NADK CD80 S100A13 KDM4B CD3E PRCP CTSB ZEB1 CD247 PLEKHG5 LASP1 SH3GL1 CYBB NUDC NECTIN2 CYBC1 CCR5 KLF6 LRRC14 IAH1 KHDC4 IRF8 FAABTP ZNF101 TYK2 ZNF281 LMBR1L CEMIP2 VASH1 SGK1 S100A11 RABGAP1L LYN HSPA1A CSTB KCNAB2 HTATIP2 GAS6 ZBTB1 NUP88 HDGFL3 PICALM ZBTB18 VPS13C CEBPB RUSC1 EPC1 KRT13 SERPING1 TMCO1 HLTF TBX21 CSK ARHGAP26 ARHGEF10L CXCR6 DCPS TADA3 PKD1 TIAM1 NRP1 MYO1G ATP1B3 NIBAN2 SEC24A DNAJC5 APOBEC3D INF2 TNFAIP3 MTCL2 RALGDS NDUFS2 RFFL COLGALT1 NPC2 LAX1 SUN1 MRFAP1L1 PPP2R3B PBXIP1 CD27 SLFN5 CASP8 SLC66A2 NCF4 EHF PITPNM2 SLCO3A1 PJA2 TGIF2 SPIN1 DOCK1 SNU13 APOBEC3C PDXK OAZ1 CARMIL2 SERINC2 CALR RASSF5 TNFRSF4 ZC3H18 MLKL ACAD9 ZNF121 TMEM131L INPPL1 EID1 ARHGAP25 YPEL2 PHF11 STK10 CYFIP2 TSC22D2 INTS4 HDAC6 STX16 DENND3 FAM20B NECTIN1 AHR IKZF3 HEXIM1 PRKD3 RUFY3 SKAP1 EGFR SH3GLB2 TANK MAML1 TTLL12 EPHX2 NUDT3 CD96 FER MTHFD1L MAFB ATRX SP110 CNTRL SUMF2 CYTIP HSD17B4 PWWP2B GMIP ANKRD44 SMYD2 ALOX5AP TAX1BP3 ITGA2 DEK CALM3 SLK GALNT2 ALDH2 POLD1 SDC1 CISH ZBTB25 PTPRF PPP1R7 DST ZNF532 RNF144B IDI1 DCAF8 PREX1 CLEC2D CD2AP FKBP11 SETD7 NUSAP1 GPR132 ZNRF2 TMEM184B HMGN3 EIF4E3 CSGALNACT2 ARID3A GPBP1 SZRD1 IL1R1 MSL2 PKP1 CREBBP NET1 SNX20 LMBRD1 RBM38 IDH2 ZNF267 PELI1 MFN2 BICDL1 IL18R1 ASXL1 PHF5A ZFYVE28 JAZF1 PBX4 RFX3 VAPA MOB3A PTP4A3 ANXA6 INPP5D GTF2B CLDN1 IRF9 PLXNB1 APEX1 KLF16 SYNE3 ALCAM MAP3K14 NCKIPSD TMEM154 INCENP TMF1 EMC10 PPM1K CRACR2A CCNG2 DENND11 ICOS GALNT10 PIK3IP1 HERPUD2 MAFG FHIP2B STX3 SERP1 MAT2B NUMA1 TRAF2 H1-0 KYNU PIM2 NPEPPS DSG3 CNST PRPF38B KIAA0232 FSCN1 EMP3 SUN2 EFNA1 UBE4A CD74 CST7 TM9SF1 STRBP NDRG1 SYNRG DENND5A CD82 ANKRD10 SH3KBP1 IRF3 APBB3 RGS10 TARBP1 MBNL1 SIKE1 NFE2L1 CDK4 PNKD SMAP2 USP48 TIGIT ARF6 WASHC3 PCYOX1L LRRC32 RASSF1 MYO6 STAT1 MAL OTUD5 DOCK2 TUFT1 SFN EPSTI1 SACK1H AGPAT2 FHIP2A SLC7A5 STAT4 GRK5 CUTA WWP1 ARL6IP5 DGKA APP CD58 SLC15A4 IL12RB1 ARPC1B PUS7 IL2RB TCF4 UCP2 ASXL2 S100A9 NOTCH2 GSTP1 NME2 AKR1B1 DUSP10 KLF10 FLOT1 RAB8B SPTAN1 RNF213 CD276 RNF8 RELT PLEKHM2 SLC71A1 RETREG3 RAB31 TAB3 ISG20 ERC1 PLCG2 STIM1 CEP120 MXD4 SLC35F2 UBE2B PHTF2 ZBP1 ACVR1B LPGAT1 MYBBP1A LMCD1 UQCRC1 SCRN1 SETDB1 KRT14 PLOD1 GRSF1 GAK RAB24 SLC2A1 SLC12A6 PLIN3 OAS3 PPTC7 TRAPPC9 ASH1L ZEB2 ZBTB32 TRIB2 VPS45 PARVG ACOT7 POFUT4 PIAS2 CCDC141 RREB1 KIAA1671 S100A4 DOCK7 C1orf21 SAMSN1 ITGB4 PTPRJ P2RY10 TWSG1 ATP1A1 EIF6 ARHGEF6 JUNB TUBGCP6 VPS54 CALHM2 ACTR1B XBP1 PRKCQ CSF1 RASSF2 TUBA1C CNPY3 UBE2V1 OAZ2 CLIC4 VDAC2 IFI30 PEA15 UXS1 CEP170 LPIN2 MEF2D SIT1 CASP4 FLVCR2 LDLRAD4 SSRP1 MCM7 CCDC88A PPARD VAC14 LAPTM4B HMOX1 ZDHHC3 TRIB1 EPHX1 ANTXR2 FCHO1 RAC2 H1-5 PLD2 PIK3R5 TBL1XR1 CASK CTSD GLIPR1 GRAP2 EPB41 LTB LFNG PTGFRN CCDC7 WLS SNX9 CTBP2 TTN RFTN1 STAU1 TNFRSF14 GMPPB SYK TRAPPC4 GNS LEPROTL1 ELF3 HK2 PPP1R37 TMC8 KCNN4 SERPINB5 DOCK8 TRANK1 SRPRA NFIL3 EMB SYT11 EMP2 ADD1 PTPRC PDE4B LBH UBASH3B PSMB10 SLC25A25 RNPEPL1 LAD1 DSC3 SREBF1 HCST TRAF3IP3 CLIP4 CD40 CYLD PDIA3 SERPINB9 HERPUD1 GPRIN3 TFRC NINJ2 AFF4 GBP2 OPTN SIAH1 APOL6 EPS8L2 ADA2 IL1RN POU2F2 RHOH SPINT2 CCNI NAB1 CCNDBP1 STAT6 TIMM13 NOTCH3 CIRBP SEPTIN9 FURIN STOM IL1R2 IL20RB KDM5B DCP1B SLC44A2 HIVEP2 BTG1 EVI2A TRIM22 SMCHD1 THEMIS2 TGOLN2 FOXP3 MICAL2 USF2 PPP1R16B PON2 F5 DDX60 PFN1 SAT2 MCF2L2 CSTF2T SURF4 UBE2D3 SEPTIN6 MFHAS1 UBB EML4 ZNF516 ITPR3 MARCKSL1 YWHAH SERINC1 NRIP1 NCK2 ACSL1 ENSA ANKRD12 NEDD4L PPP2R5C MAP3K6 CSTA ITGAX TOB1 UGP2 GRAMD1A ZFYVE16 UBC IL2RG SCD FGD3 CORO7 DSTN OCIAD2 PHF21A RNF141 KSR1 TMED8 IKBKB CTNNBIP1 KLF3 DUSP16 ADAM9 TLK1 OAS2 LRIG1 CDKN2B CCR8 SATB1 ICAM2 CD37 SLC44A1 CEBPD MXD1 COL9A2 MDFIC MCOLN1 GPR15 GRN SEMA3F PECR ITGA5 TSPAN14 TYROBP ITGB7 DHX34 NAA20 FAM107B UAP1 DNAJA2 REL IFNGR1 SLC29A1 TRIP6 PLAUR TGFBI APOE ZNF331 PRKCD STING1 SGTB COL5A1 RHOG SLC16A3 BAG3 TRAF1 KIAA0930 TMX4 GSE1 TMEM140 SLFN12L UNC93B1 R3HDM4 BNIP3L TAF10 PLEKHF1 GCHFR OTULIN TSPYL2 GATD1 TIMP1 PKIA SWAP70 ADPRS CYB5B CKLF RTN4 RARA DDX3X NCOA7 TNPO2 SEPTIN1 ACAP1 GPR68 DUSP2 TMBIM1 HELZ2 SLC7A6 PLCL1 PERP ABL2 ADGRG1 ZBTB24 AUTS2 WDR45B DNPH1 ZMIZ2 CD69 TNRC6C RCBTB1 GMPS OTUD3 HIVEP3 SELPLG DDAH2 CDV3 MAST4 JAK1 PNRC1 PAK1 PTPRS STX7 CDK2 S100A10 CD68 PPP1R15B EVI2B ANXA1 FCRL3 TSC22D4 UNC13D ZNFX1 IFNGR2 ATP13A3 HERC6 UBE2D2 EIF4EBP1 CLK1 TFDP2 ANXA2 KDM5A ATOSA LRRK1 CHD3 RNF130 COQ10B ADAM10 RAB13 DAAM1 NFKBIL1 NCOA3 ELF1 RBM47 CTSH PPP1R14B TRIM29 DSC2 ARHGAP9 DVL1 CCL5 GGA2 CCDC50 CLUH GLS LAYN PPM1B DFFA FABP5 SP4 TMT1A ZNF410 MAPK7 POLD2 LPAR2 ARHGEF1 INAVA RBM33 NDST1 RIN2 GLRX USP47 TRIP12 CNOT12 NECTIN4 TUBB6 BTG3 ARPC4 MAFF CXCL16 MMP14 HNRNPLL DDX5 CD9 TBC1D9B SSH3 HECA BATF ATP5MG MT1X SLC5A3 UBE2E2 ADGRE5 SDF4 EMP1 GABPB1 SEMA4C C1QC NFKBIA BICD2 GTPBP2 SEC14L1 FUCA1 PSME4 FAM3C CTLA4 C1QA PPM1M BRD2 MAST3 ECH1 NFKB2 CNN3 NRBP2 IKZF1 PLCB3 PNN TNFRSF18 ISCU TRAF3 GCNT1 NDUFV2 BCL6 HMG20B CDC42EP1 IKBKE OGA PIK3CB SPI1 YWHAB MAT2A FRMD4B MRC2 CDIP1 ETS2 MFSD6 OAS1 EPPK1 EVL BCL3 PKN1 AAK1 SH2B3 SP3 ARRB2 MTMR6 RCC2 SOCS6 DNAJA1 LRRC8A PYGO2 PRXL2A USP12 TENT5C LTBP4 HOXB2 FLNB TNS4 SLAMF7 KIF13A CHORDC1 FGD4 SLC20A2 TOR1AIP1 CD53 MROH1 CEP170B NFATC2 IL27RA ZNF496 JUND AKTIP RASGEF1B MIMS1 GMFG FADS2 CARD11 OXNAD1 CCDC69 GSDMB IGBP1 FASN KAT2B ABCD1 BAX STN1 SLC41A1 GYPC TRAK1 DOCK5 GPCPD1 CCDC71L SLC38A7 NCKAP1 STK4 NUP210 MAP4K1 BRIX1 ADIPOR1 TNIP1 LBR RASGRP1 CLCN7 SRGN RSBN1 ABCA2 SP100 NUP155 DLG5 RAP1A CORO1B SRSF7 TERF2IP RYBP CHST11 WIPF1 KLHL2 CREM HABP4 CXCR3 EIF1 RAPGEF6 HPGD PLCG1 SAMD4B BAZ2B CDK2AP1 MARCKS NAP1L4 VEGFA CHD2 BIN2 IKZF2 CCDC88B SVIL PTPN12 SLC43A3 DUSP4 ABI1 BIRC6 PLSCR1 SAMHD1 TFEB USP20 ATP6V0B IRAK4 PPIF TBCB JADE2 ZC3H12D CNOT6L CD28 B2M NPEPL1 ZC3HAV1 PRKD2 MAN1A2 KRT16 MARCHF7 ST14 RCSD1 SH3BP1 PTK2 PTMS RNF38 KMT2E LTBR PSMB8 CHD1 WDTC1 STAT5A SLC7A1 PARP15 SCAMP2 RAB11FIP4 DUSP7 NBL1 ACADVL CYFIP1 SETX ZC3H7A RRP1 TRAF5 MVP SMAD3 ADTRP HPSE TBC1D15 HERC1 SH3PXD2B CDC25B ICAM1 YBX3 FMNL1 SYVN1 EIF4G1 PDE3B VDR LRP1 MIB2 MBOAT1 CSGALNACT1 BCKDK CMTM7 ITK MCM3 ATG2B C9orf78 LRBA LAIR1 LIG1 IL2RA ST8SIA4 SYTL3 NIBAN1 MIDN REPS1 C21orf91 LRRC8B PMVK KRI1 SAMD9L RDH13 BIRC3 BIN1 FERMT3 REXO2 JMY RAB27A TSPAN17 LEF1 NAMPT MAP3K8 TNIP2 UBE2E3 YBX1 SKIL CD81 CALCOCO2 FAS HSPH1 SH3BGRL CELSR1 GPR174 MYO15B KLHL21 CIITA S100A2 GCLC LTB4R SIRPG TPD52 ARHGAP45 PTPN7 TNFRSF25 FBRS PLXNA1 TRPC4AP SF3B1 MUC1 TTC39C MYH9 USP15 G3BP2 CXCR4 SETD1B TMEM63B KLF12 HDIP1 ZFP36 HUS1 OGT PER3 ITGA6 LGMN ENOSF1 SLC38A1 PHACTR2 CDC42BPB CENPP TMEM176B CAPN1 CSRNP1 PPM1G AIP RNF19A RCN1 JUP SORBS3 HES1 IMPDH2 NR3C1 TNIK YWHAG DUSP23 LPIN1 NBEAL2 PARP12 BCL2L11 CRIP1 GNG2 QKI ITPKC GALM HDLBP ATF5 ELK3 C1QB KCTD17 CYTH2 RBL2 PGRMC1 LNPEP PTPN1 ZNF638 IRF2 NCAPD3 MX1 IL10RA TFDP1 ELL2 GOLIM4 ASPH CHAF1A FYRD1 RUNX3 LYST MLLT6 MAGEH1 RBMS1 TRAM1 ARHGAP4 ZNF831 TMEM63A DDB2 AGPAT3 HEBP1 ZNF768 IRF6 KAZN LONP1 GADD45A ZBTB38 ALOX5 RANBP3 ITPRID2 UHRF2 HES4 SERPINB6 CD52 MIER1 TSC22D3 LY75 CEP85L PPP4R1 MCM4 AOAH SLC12A9 ACSL5 SHTN1 HIPK1 ROCK1 FLOT2 GPSM3 PRDX6 PHF8 SERPINH1 QSOX1 BRI3 NBR1 VAMP1 THBD SOD2 IFNAR2 PAM NLRC3 NAV1 MTHFD1 LTA ANO9 DAG1 LAT TRAPPC10 TRIM14 NCOA2 CTTN PRKDC MANBAL HNRNPL ZNF394 VAV1 EEF1B2 ETS1 TAX1BP1 PSME1 IL18BP LAMB3 HS3ST3B1 PCED1B PDCD4 NPAT RESF1 CUL3 GTPBP6 SNRPN ARRDC2 TXNIP HSPA8 OGFRL1 PRKACB EFHD2 MAL2 STAMBPL1 ABCA1 NFIC ABLIM1 RORA HAPLN3 BRD3 SLAMF6 MPHOSPH8 RXRA PMAIP1 ACTB SEMA4D TNFSF10 DAB2IP MFNG CTNND1 RNF44 CTSA TOX BCL2L2 TC2N EHMT1 RASA2 KLF4 RAB11FIP1 PRMT2IP INTS11 EP300 TIMP2 CSF2RA NF2 CCR6 CD4 ZNF280C PRNP SESN3 CREB3L2 EBNA1BP2 SLC6A8 PLEKHG3 RAI1 AKT1S1 TNRC6B CCSER2 AKR1A1 ADAT2 CLDN7 SLAMF1 ZNF292 DUSP3 MRTFA NCOA1 ERBIN PLEKHG2 LCK STX11 SIDT1 MLLT3 CBLB MICALL2 BRI3BP SLTM LIMD2 DYNLRB1 ZNF680 TRIP10 CRTC3 ZNF83 PPP4R3B DEDD2 FOXP4 RNF167 MYO1C EPHA2 ADAR LAIR2 MARCHF6 ASAP1 AMPD3 STK17B CD5 XPNPEP1 CDR2 OSTM1 JOSD1 EHD1 ST6GALNAC6 S100A16 STIMATE CGGBP1 HMCES PDLIM2 MYC LTBP3 DGCR2 NUPR1 WDR26 CD109 H4C3 TNFRSF9 INPP5F PRDX4 ID1 ELOVL5 HLF AACS PPP1CA TUT7 IGFBP4 SGPL1 CAMK4 TNRC6A IL12RB2 TPP1 GALNT1 JAK3 NFAT5 CLN8 PHLDA1 RCAN3 FXYD3 MAF ZNF397 DPYD NLRP1 RGS12 CAPG ABCC5 CDC14A NUDT5 HUWE1 IPCEF1 KLF7 PSMB9 PER2 ECE1 RAB34 KDM3A NMD3 UPP1 FUBP1 WNT10A FLT3LG TFCP2L1 KIAA1217 PBX2 BCL2 CYB561A3 CERK FAM117A KRT5 TXNDC11 FOXP1 CD3D USP34 C12orf57 TRIOBP RASAL3 CCDC9 SHMT1 RIOX2 SERINC3 ITPRIPL2 TMEM50A TACSTD2 CCDC159 SASH3 ZBTB2 SIRAL2 BMP2K TSR1 ITGAL KDELR1 CASZ1 IL7R DOK2 HIGD1A KRT6A GAA SELENOP HBP1 SSH1 TYMS IKZF4 DHRS3 ZDHHC18 CREBL2 CTNNA1 TRIM44 YWHAE SCPEP1 NSF SDHA ANKH RHBDF2 MEF2A FMNL2 NCKAP1L TP53INP1 TMC6 HNRNPH3 PRDM1 CEP85 UCK2 UQCRB MID1IP1 IFRD2 LRP10 PDLIM5 TOX2 SON BAK1 VEGFB FAM234A GLCCI1 NECAP2 DSP TBC1D8 WAS BCL2L1 SPTSSA STMN1 RUNX1 PLCXD1 ARID4B AKAP11 IL21R PITPNM1 EXOSC4 RIOK3 SLC26A11 SH2D2A DDHD1 GNB4 CLASRP MANF CA2 CBX4 PECAM1 FUT7 AGRN HS6ST1 IER3 ADAM15 ARHGEF12 HELB CBFB DEF6 DBI MICAL1 SGPP2 PLK3 FAM78A ISG15 HEXB MSI2 ENG NEK6 KLF9 ZFP36L1 WNK1 TMEM248 ETV3 CRK GTF2H4 PCSK7 S100A8 PCNX1 PLXNB2 MDK DHX36 YPEL3 SELENOS TXNDC5 KCTD12 FNBP1 GM2A P4HA2 GLUD1 PPP1R13L RNF4 CTPS1 KNTC1 PCF11 PLEK CD55 ANXA5 SELENOK GPNMB PLCB2 PRDX2 LAMA5 RTKN2 PLBD2 IFI6 BPTF KIFC2 CREG1 BAG1 CLINT1 PPFIBP1 SUSD6 CD14 SLC35D1 GBE1 RPF2 DPH2 CCR4 NTNG2 IGFLR1 FCHO2 MGAT4A EIF4A1 SGMS1 CRLF3 PIK3CD COMMD7 MPZL1 HSP90B1 DENND1C NSD3 BTN3A2 DDX6 TPM2 BBLN BHLHE40 KDM2A

Column: 41598_2025_89760_MOESM4_ESM.xlsx-TNFRSF9-_Treg-gene
Genes (1759): CD2AP CXXC1 WDR82 NLRC3 FKBP5 TIMP2 HDLBP MID1IP1 FUOM RHOH DYNLL2 MVB12B HELB QTRT1 ARAP1 PPT1 RIPOR2 YWHAB TBC1D10B APOE PPM1F CD5 SP140 GPCPD1 MCM3 ITM2C ETS2 SMARCA4 AGPAT2 DSC2 LGALS3BP PAK1 PSMD3 SLC25A38 FLNB ST8SIA1 SLFN12L RESF1 ACAP1 IL2RB TLK1 DUSP7 ENO1 CHIC2 TRANK1 FGD2 CCNH LPXN NUPR1 STK4 NFIC CD7 RRBP1 CYB561A3 NME1 LAD1 TNFAIP3 HERPUD2 PSAP NOP53 FAM50A RGCC FXYD5 IL32 TBC1D9 SOCS1 D2HGDH SGTB UTP11 NUP210 BASP1 CREM SLC27A3 SUN2 MAP3K6 JUP KLF12 PNN RSBN1 FNDC3B SC5D SPINT1 GM2A SLC12A6 AGRN ASPH LYN TSR1 SLC20A2 TPD52L2 BHLHE40 PCYOX1L CORO1C STAT4 NDFIP2 PPP1R37 PELI1 HCLS1 CD52 ZBP1 CD109 GPR155 EIF5 FASN RASAL3 NAGA TNFAIP8 PTK2 PDHA1 RIPOR1 HACL2 CLEC2D RNF19A IFI30 DDHD1 GCLC GALM MYH9 ANO9 DAB2IP JPT2 CNOT6L CCND2 EXOSC10 RASA2 MCOLN1 CUX1 ZNF800 PLOD3 CCDC69 DOCK10 SERPINB5 PMAIP1 GMIP VDAC2 S1PR1 MTUS1 FOXO3 GSE1 MUC1 MCM4 ENSA FANCI CMIP FBXL6 MAP3K13 SLC1A5 UBE2B EFNA1 TMEM131L NCF4 CTSD SRSF7 SOD1 ANKRD12 LIME1 GAS6 TMC6 ARHGAP4 CD28 DUSP16 CLCN7 GOLGA2 SLA2 DENND4A MYO6 PRKD2 RAC1 ATN1 TNFRSF9 YWHAE SMURF1 LIMK1 CCDC88C EHBP1L1 S100A9 GPBP1 SERPING1 NCAPG2 B2M SVIL FAS DOCK1 H1-3 SNRK PDE3B DDX24 EBNA1BP2 MED15 ARHGEF6 ATG7 KIAA0930 SLC44A1 RASSF5 SREBF1 MOB3A FUCA1 EPAS1 GRAP2 RHOB R3HDM4 APOBEC3G LGMN IL27RA ATP2B4 BIRC2 FER NDUFS4 MAST3 NUMA1 CYC1 DST MYLIP NT5DC2 MFSD1 AGO4 CTNNA1 G3BP2 LEF1 YOD1 LAP3 TNIK TTN CIITA HMGN3 FMNL2 PLXND1 RBM15 KIF1B TBC1D10C SLC4A7 VPS52 MAL2 SH2B3 NAA20 STOM BICRAL CAPG AKAP13 FLNA KDM5B TSPYL2 SRRT NCLN EPS8L2 ZFYVE28 PA2G4 HDGFL3 GPNMB C1orf21 C12orf57 ACAP3 ZMIZ2 MYO19 TANC2 TESPA1 PLXNA1 LRCH4 F5 NEDD4L FDPS IGFBP4 DAPK3 SELENON HMG20B EFHD2 ICAM2 SRSF8 NET1 RASSF2 ICOS KRT15 PTGFRN USP20 GSN RNF149 HSPA8 ZFP36L2 FMNL1 TRIR PTPN22 BIRC6 PLAU SLC29A1 EIF4G1 MMP14 BCL2L2 TNFRSF1A MTLN LAT MARCHF5 NDFIP1 KRT13 CEP85 CD27 PIK3R1 ZNF385A TSPO SP110 TNFAIP2 SP4 FLI1 PLCG1 PDLIM7 CD247 INTS11 AOAH SRSF4 MORC3 CXCR4 NFE2L1 VAMP2 PDE4B PPIB MKNK2 SUN1 NPC2 SAMD9 PERP PIP4K2A JOSD1 DVL3 CELSR1 TTLL12 NR4A2 USP34 PPFIBP1 ERRFI1 OGA CD74 CDC14A CORO1A CLDN7 LZTS2 PPP1R16A LIMD2 UQCRB RCOR1 GCNT4 TRA2A ZNF706 ULK1 CALR SLC15A4 CDK4 NAPRT TACSTD2 SMURF2 TMSB4X GNA15 PLXDC2 NEK6 MARCKSL1 PDCD4 DSTN MARCKS NCKAP1 MYOF PTPN7 THADA ITPRIPL2 PARP15 TARBP1 GPC1 RETREG3 ARID3A FANCA GSTP1 BIN1 RDH13 GPX4 HNRNPA0 KCTD3 MAFF OAZ1 ZC3H18 RABGAP1L NARS1 SLC44A2 DDX5 PLOD1 MRC2 ACADVL EPN1 GNL2 ABCA1 ASAH1 ATXN1 DOK2 SPPL2B LFNG C6orf132 CYFIP1 EGFR SELENOS CRYBG1 ERC1 AKNA DOCK11 GBP5 FCMR MCM7 KIAA1671 INAVA ZMIZ1 UQCRC1 WNK1 THEMIS2 SMCHD1 CDK2AP1 SLC25A37 MTHFD1 EPHA2 S100A11 MYDGF SPTSSA OGDH ITK PPP1R14B COPB2 SYNE2 CHMP7 RFLNB PHF10 SLC12A9 DIAPH1 EZR PHPT1 SCARB2 MOV10 DHRS3 OPTN MYC ACP2 DDX6 NUDT14 CELF2 TOMM7 RXRA ZBTB38 BOP1 PRKCB BLVRB PTPRF GNG2 PHC3 CCNDBP1 ANKS1A NSMCE3 TYMP PDIA6 SEMA4A TAGAP SP100 BRD2 RFTN1 TNFSF10 NSD3 RASGRP1 PRDM1 SHB ETS1 MXD1 SMARCA5 PHF3 CCR7 IL16 EIF4A2 NAP1L4 TSPYL1 YPEL2 JADE2 PLIN3 EPPK1 TNFSF13 LONP1 HDAC6 TYMS KIF13A TASOR SRRM1 TMX2 GRAMD1A ADGRG1 EPC1 SNRPN OGFRL1 TMEM63B UBASH3A RTN3 LRRC14 INTS6 CHURC1 NR1D2 TMEM123 PECAM1 FAM117A CCM2 DUSP10 UXT STAMBP ATF3 CLINT1 CAMK4 FOXP3 TIAM1 HSPA1A ANXA4 IFNGR1 TACC3 MBNL1 IKZF2 COMT MBD3 BRI3BP COL7A1 PPP1R12B LIX1L ABHD12 MYO1E CTPS1 INPPL1 VASH1 CASP8 DUSP4 CREG1 MYO15B SAMSN1 UBE2E2 CENPC EEF2 PLAUR UHRF2 KAT2B MT1X SDC4 CCSER2 DUSP2 STAT2 KRT19 ITGA5 ELF1 TSC22D4 GATA3 CTLA4 SFN SLAMF7 DNASE2 NLRP1 CSGALNACT2 CD3D MTHFD1L ITGA3 DOT1L LCP2 CDR2 LTBR ATM S100A6 PLEKHM2 ATP6V1B2 LEPROTL1 FCRL3 ITGB7 CANX KRT10 POLR3D NECTIN4 SLC38A1 SEC61A1 EEIG1 SGPP1 C1QB PDXK APP S100A2 MLLT6 TMEM176B KLF6 NFKBIE PTPRS GTF3C5 LAPTM4B RASSF3 JAK1 PCED1B GIMAP4 NCOR2 ALCAM ZBTB7B ITGB5 KAT6B ANAPC16 TNS4 EYA3 SKAP2 CD4 IL2RG SLC4A2 AKR1A1 CLIC4 HLTF ABR RNF38 ADAM17 FOXO1 FOXP1 GRK3 IL20RB SERINC3 PPP4R1 SPTAN1 PLD2 RUFY3 VPS45 STAM CEP85L P4HB PSENEN INTS3 PYHIN1 KLF7 SERPINB9 TOR3A MPZL1 UCP2 FNBP1 CLUH H1-4 FYB1 ITGA2 AAK1 SEMA3F ST8SIA4 INF2 PEDS1 TIGIT NRIP1 ANXA5 GLUL MAP3K1 TRIM8 TC2N IL13RA1 EMP3 CTSB IRF3 GNAI3 KDM3A ERBIN AACS SOCS6 ARID5B SELENOP GRINA LRRK1 AP2M1 NDUFV1 SARAF RBM38 ZNF516 RNF125 NCOA7 CSTA ELOVL5 MIMS1 CSTB MYO1D MYO1G DSG3 RNPEP KMT2A ANAPC11 TOB1 RNF130 HAVCR2 HK2 CD3G ACACA YARS1 MOB3C SYVN1 SMG5 PWWP2B AKAP11 SLC2A3 WARS1 QSOX1 DDAH2 NCOA3 OTUD5 CST3 SEMA4B SH3GL1 TIMELESS PTPRC PLCB2 LMO4 CLN8 TRPS1 GOLGA8B APBB1IP RAB10 F11R TMBIM1 PIK3R2 HIPK2 MLLT1 KIAA2013 BSG N4BP2L2 ENG ADGRE5 PGRMC1 CHD1 SNX20 CCDC6 DLG5 CMTM7 SAMHD1 SASH3 HSPA6 SRGN SLC7A1 SYK GTF2H4 LPIN1 ARHGAP45 MYBBP1A ADM PLAAT4 GTPBP2 CLDND1 CD48 ATP1B3 SESN3 ZBTB25 ZDHHC3 HRAS PPP2R5C PLEKHG3 CCDC7 NFIL3 HS3ST3B1 RNF4 KRT17 CCR6 EIF3B KCTD12 IVNS1ABP FARSA DOCK8 PKN1 ALDH2 PKM CREBRF RHBDD2 GOLIM4 HSP90B1 SKAP1 CSF2RA FGL2 BAG1 CBX4 RNF213 IL7R PLEKHO2 PICK1 TUBA4A MX2 DEF6 BCL11B CD9 ITGAL LRP1 STAT6 DENND5A PHF12 WDR13 C1QA JAG1 FAM162A IFNAR2 KIF21B FXYD3 CARD11 QKI SLC35B2 GLIPR1 MANF EMP2 CIRBP UPP1 VPS13C EGLN1 VAT1 CD24 DOCK7 YBX1 NCOA4 PUS7 MACROH2A1 SEPTIN9 MGAT1 UBALD2 ISG20 CRTC3 NRBP2 RAI1 PFDN5 TRIM29 IPCEF1 RHOG TTYH3 C1QC CKAP4 PRDX6 CYLD LRIG1 RCCD1 TAX1BP3 RGS1 SELENOK CD96 SLC2A1 MAT2A WDFY2 CD276 HEXIM1 APEX1 ALS2CL NMD3 PBX4 XPNPEP1 ELMO1 MAFG TMEM140 PPP6C APOBR PPP1R16B PRMT2IP TPRA1 BTG2 STMN1 USP15 RTN4 IL10RA GPAA1 VARS1 CYB5R3 LBH PRDM2 FADS2 MAGEH1 BTN3A1 ARPIN SGK1 SEMA4D ARHGAP18 CCDC88A MKNK1 SCAMP4 TIMP1 CXCL16 EMB RCC2 BRI3 CD6 ATP1B1 MIB2 IL21R WIPF1 CENPM GGA2 NAB2 PLA2G4B TCF7 CASZ1 TRIOBP SIRPG ATP8B2 ALOX5 PLCB3 XBP1 PLSCR1 YPEL5 TNFRSF1B IDS UBE2E3 SLC66A2 PITPNA ZNF544 S100A8 P2RY10 LINS1 CNN3 RCN1 MAX RAC2 VMP1 BAZ2B TAF10 CTSZ OGT FOSB ATAD3B TBC1D9B ATP6AP1 MSL2 HOMER3 TBC1D1 PPARD RAB24 ID2 H1-0 NDC1 DNAJA1 IFRD2 HDGF BICD2 PTPN4 PLCG2 MAP3K8 MARCHF6 MEGF6 TRIM44 TNFRSF18 GUSB DNAJB9 FABP5 HS6ST1 GPR174 SORBS3 TERF2IP ADD1 IP6K2 EPSTI1 SSRP1 GLS CLEC7A OTULINL ATOX1 ZNF316 EPB41 STK17B KAZN KRT14 SH2D1A RUNX3 NHSL3 PAG1 GPRIN3 SH3KBP1 NCK2 NFKBIL1 DCP1B PLXNB1 DNAJC5 POLD1 CDK2 CD3E SLC7A6 DHCR24 CEP170B HSPG2 EIF4E3 ACVR1B TP63 RRP1 TTC39C SH3PXD2B PJA2 TMEM184B EIF6 CBX7 PAK2 HDAC3 PUM2 FAT2 ADAM15 CHAF1A PDE7A TRAT1 GLCCI1 ARHGAP30 SLAMF6 DEDD2 PRMT9 DOCK5 NDUFS2 TXNDC5 ASAP1 CIMAP1B ANXA2 WDR45B ARHGEF18 PTPN12 NECTIN2 ZNF394 CDKN1A REL SH3BGRL3 DNAJB1 CCDC66 ADD3 VEGFB MAP4K2 PHF19 LDHB LAMB3 ELF3 ITGAX LNPEP SERPINB13 CHD2 PISD CDH1 PRKD3 ARID4B SLC39A7 CSGALNACT1 PRRC2C NCSTN DYNC1I2 HCST SH3GLB2 PRXL2A ZBED1 PLEK SIGIRR PYGB RAB34 PSME1 BAG3 DGKA BTG1 DVL1 IL18R1 RREB1 TRAF5 CHST11 GBE1 RHOA SNU13 EID1 TFDP1 CDCP1 TUBB6 PPRC1 PON2 RIOK3 FGD4 DHX34 ZBTB1 NADK CKS1B TNFRSF21 TFEB PLEKHG5 SF3B1 MYO1C RAPGEF6 ATXN7L1 SLC39A1 BCAS2 PIAS3 CDKN1B YPEL3 SH2D2A CDC42BPB ZEB2 RNF44 ABI3 PPP1R9B CD151 CASK CFLAR IMPA2 CCNI SCPEP1 LGALS8 PIM2 AGAP3 CA2 IL1RN MICAL1 SELPLG SERPINB1 RIOK1 SERINC2 EMP1 LDLR PCF11 PNRC1 IRS2 RAP2B FLOT1 JAK3 CD69 RNPEPL1 ITM2A RABEP2 GSTK1 ANKRD44 SYNGR2 LAMP2 ADRB2 CHD3 PRKCH UBL3 PHF5A EXOSC4 DENND3 GNB4 BAG6 SEPTIN8 NAGK ZNF831 GIMAP7 PACS1 KMT2E IKZF3 TMEM63A ABCC1 ITPKC RAB8B SFI1 APOL6 C1orf122 SMAD5 SYAP1 OAZ2 RTL8C TPM2 MS4A6A MDK MTERF4 MAPK1IP1L CD47 CNTRL ITPRID2 CNST CYREN MCM5 LRRC8C TFCP2L1 PRDX4 ITGB1 TRAF3IP3 SIAH1 IFI27 DSP STK10 PLCXD1 CNDP2 IKBKE COMTD1 NOP58 ARHGAP25 RAB31 CLK1 PTPRJ TUFT1 GMPPB SIT1 CEP128 IFITM3 METRNL LMNB2 FAM107B EPHX1 PCNA ATP6V0D1 CARMIL2 SLC43A3 ALG13 EHF ACSL1 MAL RFX3 SIL1 RNF144B MPHOSPH8 NCOR1 BIN2 TBC1D4 USP48 PSD4 TMX4 CYFIP2 GIMAP2 NLRC5 EGLN3 ANXA2R TRAF7 ELOVL1 AKT1S1 PRKACB RASA3 NDST1 ESYT2 COASY LAMA5 RBM33 REXO2 GIPC1 TRIP6 UBA52 TMEM50B SLC25A39 ITGAV SLC16A3 PPM1K LLGL2 MEPCE CCR4 MLLT3 ZNF644 RNF19B LAMP1 EVI2B GRK6 KDM6B SFT2D2 SYNRG HSPB1 PNPLA2 RCSD1 HSD17B4 RGS12 ICAM1 TXNIP ERCC1 PLBD2 CDC42SE2 BCL9L SLC43A2 SLC16A7 INPP5D FCER1G CCL5 ABL2 NRP1 NAV1 CTTN TNFRSF14 SLA TCF19 CYBB NUDC CEBPD SREBF2 ATOSA NHERF1 LAX1 SCO2 CERK RALB NUSAP1 TBC1D8 PCM1 TUBB SCAF1 TRIO CD82 NACC1 EIF1 CDKN2A NCAPH2 FKBP15 HAPLN3 CUL3 CTTNBP2NL RORA CD53 TAB2 JUND PPP1R12A SEPTIN6 DBNL DDR1 ZNF101 IKZF1 TWSG1 NABP1 CDC42SE1 RNH1 TFDP2 NBL1 MFN2 KIFC2 ZC3H12D DPYSL2 CYTH2 BNIP3L KHDC4 RELT PHACTR2 PIK3IP1 CSNK1E KRT5 SNRNP200 BZW2 STX16 FLT3LG SMAP2 DYNC1LI2 TXLNA AKIRIN1 MANBA NUP98 RBM47 FAM78A YWHAG RAP1A NDRG1 FSCN1 KRT16 SRC NELFCD UBAC1 IDH1 BAIAP2 CTNND1 IL6R CD63 CRIP1 CEBPB SETD1B CERS6 MLEC ZNF768 KLHL21 NRP2 TPD52 CROCC JMJD1C EIF4EBP1 KBTBD2 CD44 FOXP4 PPP1R13L DSE DUSP23 EXT1 RHOC SSR3 CD40 RNF141 COMMD6 GFOD1 GGA1 PHC2 SPIN1 LAIR1 CSK MGST2 ARHGEF3 PPP1CB PBXIP1 TET3 DSC3 ATXN7 TXNDC11 KLF2 SLC38A7 CDC42EP1 CALM1 PER1 HECA SUSD3 ARHGAP26 PARP8 CORO1B ARHGEF1 CDKN2B YEATS2 EHD1 PACSIN2 GALNT2 CYTH1 MAT2B CCDC50 TULP4 CNTROB IRF6 HAPSTR1 PHTF2 TLE5 RARA CAPN1 KCNK6 KYNU SACK1H STAMBPL1 CNOT12 DUSP1 SCD IQGAP2 RBL2 HES1 DPYD HDAC4 ATP6V0B INCENP HMOX1 RFFL P4HA1 BCL2 DDX3X POLR2A MAP4K1 TRIM22 DDX17 NPTN ACOT7 SYTL3 SKI CDC25B SERPINH1 DENND11 STAT5B FHIP2B OXNAD1 MAPRE2 MKI67 MAP3K5 CCDC141 ANKH ARID5A RCAN3 ITPKB TENT5C KCNAB2 STX7 DUSP3 RACK1 CTSH MTCL2 PCNX1 CRLF3 TCF4 FCHO2 ICAM3 IL18BP NUCB1 BAIAP2L1 RAB7A LPCAT1 SMARCA2 LY9 RASGRP2 EVL FCHO1 PEA15 SDC1 ATP5MC3 YBX3 CD2 AHDC1 UXS1 DENND1C UNC93B1 CITED2 AUTS2 PCMTD1 AP1B1 BST2 GNS SPINT2 PPP1R15B GATD1 S100A13 ST6GALNAC6 CLTB GUK1 LIMD1 KAT6A FGD3 GAA LRRC8A TSC22D3 MSRA PLCL1 SFMBT2 DAG1 RUSC1 RAB11FIP4 LDLRAD4 MFNG ZNF83 IPPK AFDN BMP2K BICDL1 TSPAN3 CSNK1A1 ATP6V1A ZEB1 BTN3A2 FTH1 MALT1 STING1 DOCK2 PCSK7 P2RY8 CHP1 SGSM2 KRT8 LRBA GPSM3 IRAK1 NOP16 BTBD9 TCP11L2 TNRC6C SH3PXD2A CLDN1 AURKAIP1 SORL1 SOX4 EEF1G PLD3 ECHS1 NOTCH2 SPTLC2 AAMP LTB4R CD37 RPF2 TGIF2 GTF2B ANKLE2 THBD MEF2A TCF3 RBM25 HIVEP2 SPI1 TOX PPTC7 NPEPPS GYPC ARL4C CORO7 LRRFIP2 APOL1 CCDC9 NIBAN2 TRIP10 NOTCH3 TNFRSF25 MAFB RAB12 PIK3CD SWAP70 PRKCD SCRN1 ITPR3 SIRT1 ID1 PRCP MT2A TRAK1 IQCN RHOF HES4 TNS3 GRN TGFBI PYCARD IER3 SMARCB1 PGD ATP2A3 SPOCK2 CTNNBIP1 HBP1 PER3 KRT6A IDH2 ZFYVE21 NIBAN1 CENPP ABCC5 FBXL3 TBC1D7 ADAM9 WWP1 ARHGDIB SHTN1 CTBP2 STRN4 S1PR4 SH3TC1 GBP2 UCK2 PIK3R5 RTKN2 KLF4 CEP120 JMY GPR132 HERC1 PTPRK RAB13 DYRK2 FAT1 UBE2D3 HNRNPLL TP53I11 SPATA13 NCKIPSD PKP1 MAN2B1 COLGALT1 ZNF532 RASGEF1B RSRP1 AGAP2 CSAD PLXNB2 TMC8 CYTIP HAUS3 ST14 SLAMF1 LCK HABP4 JUNB PREX1 OCIAD2 LTB GMFG SNX8 CD14 GNL3 SPN TRAF1 ARHGAP9 BCKDK LSP1 KLF5 KLF10 S100A16 EVI2A HMGCS1 FAM3C S100A4 SEPTIN1 WAS CENPW TEX2 CGGBP1 CEMIP2 IFNGR2 SERPINB6 DAZAP2 CTC1 NIT1 PFAS TUBA1C TRIB2 PTGER4 FYN PDLIM5 TNFRSF10B SIRAL2 SSH3 SLC6A8 KCNA3 PSMC3 IRF1 MCM2 STX3 CRELD2 PLK3 FAAH2 AHCYL1 WLS TUBD1 CD68 PTMS ANXA1 MTSS1 ATF5 P4HA2 PPIF CLN6 IER5L LIG1 CD81 PTPRE SLFN5 MICALL2 TIMM13 HEXB PNP IRF8 TIMM44 SERTAD2 TRIM14 STK38 TMED9 RNF121 GPR15 SELL TYROBP ACTN4 GIMAP1 BATF TTF2 ZAP70 LGALS1 SERINC1 ASXL1 ATG16L2 HIVEP3 DAAM1 PIK3AP1 RHBDF2 ATP2A2 S100A14 CMTM3 TMEM245 ZNF496 ACTN1 RNF166 ARHGEF10L BID TNRC6B NECTIN1 CHMP4B CTSL FCGRT SGMS1 STIMATE C11orf58 RIN2 TCERG1 PRKCQ CSRNP1 ITGB4 ZC3HAV1 PKD1 RHCG BIRC3 SIPA1L3 MBOAT7 KIAA1217 LPAR2 EML4 MANBAL UBTD2 ZNF331 IL2RA VEGFA SLC15A3 ARHGAP15
